Paper: PMC6984346
Gene lists read by software from the paper's tables and supplementary files (Rummagene). Names were converted to human gene symbols, whatever the organism studied; row order is not kept.

Column: v1.xml-Table_1-mtDNA_Segments
Genes (5): MT-CO1, MT-ND1, MT-ND2, MT-ND5, MT-ND6
